Paper: PMC6104177
Gene lists read by software from the paper's tables and supplementary files (Rummagene). Names were converted to human gene symbols, whatever the organism studied; row order is not kept.

Column: Table_4.xlsx-Sheet1-Supplementary_Table_S4_Survival_analysis_of_candidate_hub_genes; Table_5.xlsx-AUC_total-Supplementary_Table_S5_AUC_of_candidate_hub_genes
Caption: Supplementary Table **S4**  Click here for additional data file
Genes (60): CDCA2, MCM5, KIF2C, ANLN, SPAG5, ZWINT, SPC25, DTL, CDC45, HJURP, CENPF, NEK2, PLK4, TRIP13, RACGAP1, CCNA2, HELLS, ATAD2, RAD54L, AURKB, KIF14, CDCA5, EXO1, CDCA8, PRC1, RAD51, MELK, DLGAP5, TOP2A, NDC80, CDK1, KIF11, PBK, MKI67, CEP55, UBE2T, SKA1, ERCC6L, BIRC5, RAD51AP1, DEPDC1, RRM2, CDC20, NUF2, KIF18A, POLQ, UBE2C, CCNB2, TPX2, BUB1, KIF15, MCM3, NCAPH, ASPM, FOXM1, ECT2, CENPA, NCAPG, PCLAF, TYMS

Column: Table_1.xlsx-Sheet1-Supplementary_Table_S1_DEGs_in_GSE10927
Caption: Supplementary Table **S1**  Click here for additional data file
Genes (1859): EZH2, PDK1, ATP2B2, SCUBE2, HK2, APOL3, EPB41L3, CYP4B1, ADCK5, TMEM200C, DEPDC1, FBLIM1, TIMELESS, DLX5, PAPPA, CBX7, ST3GAL6, MT1M, MOCOS, RXFP1, ZNF473, SKP2, SERPINE2, FATE1, ALAS1, PAPLN, ZFP92, PGM3, TCIM, ABCA6, ACOX2, C3AR1, DGKA, CDK2, OSBPL6, POGLUT2, MT3, FSCN1, CHAF1A, AMOTL2, STIL, FHL2, ESPL1, SLC1A5, P4HA2, TIPARP, ZNF93, SLC23A2, ENG, TCEAL7, RNF34, IL13RA2, CRHBP, PTPRB, TDRD12, NCEH1, IMPA2, GGTA1, ATF3, MND1, NDP, LYVE1, STON1, PRMT9, ELK3, STX2, ABLIM1, SOCS3, AMPD3, UBE2S, ACTR3C, CGNL1, MLXIPL, ZNRF3, CDKN2A, ALDH3B1, WASF1, VAMP2, SLC15A3, SHF, ADAM22, COL12A1, ACVRL1, DDX39A, BCL7A, GPX8, MMP19, BICDL1, PLEKHO1, THAP10, FOLR2, CDCA7L, PLTP, SLC6A6, SMOC2, ZNF141, TLR4, GIMAP7, PAPSS2, FANK1, SLC16A2, CD163, CDC25A, CYYR1, IRAG1, IGFBP5, APOBEC3B, SORD, KLF5, KYNU, PYROXD2, TBXAS1, MXRA8, SNCB, LATS2, CAMK2N2, KDM2B, PDE4A, CDKN2D, SLC2A5, PEG10, PNKD, PHYHIP, SLIT3, RAD51, EIF2D, TBC1D4, MRPL23, GAD1, COLEC11, MOXD1, KIRREL1, GLUL, TOP2A, STARD8, C1QA, HHAT, SH3D19, NPR2, ALDH3A2, ZG16B, RASEF, ATRNL1, ABCG2, TOB1, IRX3, IRAK3, CHAD, NDC80, LRMDA, TKFC, SNX21, BHMT2, BUB1, PLD1, MTHFD2, DGAT1, GEM, TAF9B, TRPC1, PLEKHA8, KLHDC8A, HSD17B8, SPATS2, PDK2, MAT1A, SYP, COL8A1, MS4A4A, SMC2, ZWILCH, TMEM163, LRIF1, IL4R, CREBL2, GCNA, FGF11, SASH3, PXMP2, GPX3, GYPC, ARSK, KIF18B, C6, CAB39L, TTC39C, ANAPC15, CDC42EP3, TAF1, GPIHBP1, ASNS, FBLN1, ASPM, RAB9B, CDT1, KIF20B, SYK, CAVIN2, IFITM1, FCGRT, EXO1, TOR1AIP2, CCL13, HOXD10, CARTPT, ST3GAL4, FOSB, MAOB, RFC4, EZR, PNMA6A, SLC39A8, BMAL1, BMP1, BKGD, SLC25A40, GK5, PPP5C, MCM2, AMDHD1, SGK1, ANKEF1, PPM1M, PRC1, ABCA8, EVI2A, TRAIP, RAD51AP1, KIF2A, CLDN2, PI15, NKX3-2, SLC40A1, ABRACL, CCNB2, HSD11B1, VWA5A, KCNJ8, TNS1, TSPAN5, SNU13, MFAP5, SRPX, HEY1, HEBP2, PLEKHG4, PELI2, ELAVL2, ERO1A, ADAMTSL3, CSRP2, MRPL49, CRYAB, KCNQ1, CLSTN3, CYBRD1, TZMP1, MCF2, AMT, FAM133A, TSPO, PACSIN3, SHISA8, CD84, PAQR5, MINAR1, PPP2R1B, DOCK2, CD209, CEP152, RGN, HOOK1, SYNPO2, CHGA, SACK1D, PARPBP, CLCN4, ZFP36L2, ALDH2, TMEM37, NR4A3, GSTM5, RGL3, ZBED8, PCCB, JAZF1, NEXN, RECQL4, C9orf40, MACROH2A2, RBFA, FBXO9, S100A6, PMAIP1, RARA, CD44, KLF2, PIK3AP1, HSPB1, ASPA, AADAC, PRIMA1, SRR, YEATS2, CPT1C, TRIP13, HEPH, AKAP8L, CIDEC, SLC25A15, DNAJC9, DLL1, FABP6, ANKRD36B, DAPL1, LIG1, ANKH, ERCC6L, S100B, HMGB3, PDP1, DCAF15, MAN2C1, ADGRV1, HNMT, IFFO2, CCNB1, SLC25A19, IL1R1, SLC22A7, FMO2, AIF1L, ACSL5, CDYL2, DNAJC12, LRRN3, MAPK6, RFWD3, SH3PXD2A, FAM167B, MAMDC4, S100A9, MCM3, HLA-DRA, MAMDC2, TM9SF4, KIF23, GABRB2, CD4, TMEM132C, ABCA1, CIB2, SLC1A4, ANGPT2, MACIR, PLAC1, RBM19, IL33, SLC16A1, FBP1, PHLDA1, ECHDC2, PPBP, MAP3K8, SNAP25, CD69, DBF4, GPC3, ELOVL4, CDK2AP2, HBEGF, IL10RA, PLAAT3, ITGAM, FPR3, XXYLT1, RRAS, HSD3B1, ARHGAP9, IFI35, HOXD9, BRINP2, JAK3, SVIL, CDC42EP4, ZIC2, EPHA2, EGR2, SECTM1, IRF5, CALD1, CREM, FPR1, AKT3, TNFSF13B, ANKS1A, DZANK1, LPAR5, SLC66A3, SEMA4D, NGFR, FN1, SKI, COPZ2, TMEM132E, CSTA, PMP22, GAS1, LAT2, FCGBP, PDE1A, NBEA, ZNF503, ENTREP1, FOXK2, DEPP1, NIM1K, TMEM150C, COX20, TMEM220, SUSD2, LMNB2, VPS51, IBA57, WDR54, JOSD1, EPN3, NKD2, AKAP12, B4GALT1, GAS6, TPMT, NRN1, SPDL1, ELL2, CCR1, PLAAT4, HLA-DOA, RPS6KA2, TNFAIP2, CD36, GPATCH1, NEGR1, UHRF1, TNFSF13, C4orf46, ACAT1, GATA5, SEMA7A, CA12, VAMP8, COL4A4, GZMK, CEL, C11orf96, CYRIA, ZNF550, NOMO3, GPRASP1, DDC, PPFIA3, HMMR, JUNB, MAP3K5, FMO3, PRKCA, APOBEC3G, KCNMB4, DSCC1, MC1R, FAM43A, MCAM, ECM2, RASD1, FAH, FGFR2, PCDH10, CIDEB, ADAMTS6, MXRA5, NCAPD2, ANTXR2, FABP4, MSR1, C1RL, MAGEL2, VWA8, RAI2, HELLS, ZNF280B, GPM6B, CCN1, EFEMP1, FHL1, COL16A1, ZNF564, C7, NQO2, CRLF1, THBD, MTAP, BABAM2, KCNK12, MCM5, CDCA8, PROK1, HCLS1, PPP1R3E, CA9, SLC7A2, FXYD1, PDRG1, GPR183, RDH13, VSIG4, TIGD7, VASN, POC5, ALKAL2, MAPKAPK2, B4GALT6, HCK, SREBF1, PALB2, PHLDB3, ACAA2, ACKR5, FOXM1, RAPGEF4, CYB5A, L3MBTL4, IGFBP4, MT1F, MCEE, LRP2BP, COBLL1, AQP11, TMEM74B, DHRS13, DIO2, STEAP4, TAGLN, SLC38A9, FGD2, EMCN, PC, FAM241B, ZNF404, ZBED1, JAM3, CDH19, DPP4, PHACTR1, SLITRK4, PDGFD, PLXNC1, CCL8, TGFBR2, SAMSN1, DXO, DUOX1, NGEF, PTAFR, FBXO25, ITGA8, GRB14, ABCC3, NOL4L, SIGLEC10, CCNA2, OGDHL, RSPO3, JAG1, TENM2, ZDHHC2, RARRES1, RAB20, GATM, SLFN13, IL20RA, GPSM3, PDE8B, IDNK, ZNF566, TTK, DEPDC1B, CCDC134, NPTX2, CLDN11, CDK7, HIGD1B, SLC47A1, MATN3, ECRG4, MAF, PRKG1, RFTN1, KIF11, COL11A1, HPGDS, SIRT1, PPFIBP2, RBL1, ZNF836, GJC1, UPF3B, DLG2, SYT9, CNRIP1, MMD, ST6GALNAC5, MAP6, ARHGAP30, RNASEH2A, NUF2, CREG1, RPRD1A, APBB1IP, SPATA20, CHRDL1, ATF7IP2, TSPAN17, SPINK6, ANK2, MCM7, ZNF571, EHD3, KBTBD11, ENC1, GOT1, KCNK5, KCNH2, TDRD10, CD82, MEST, MCOLN3, NPY, IL6, ANTXR1, DDX3Y, NFIA, RAP1GAP, EVI2B, CRY2, BIRC7, PGM2L1, PRXL2B, AKR7A2, KIAA1958, SQOR, KBTBD6, ZCWPW1, ESR1, GLRX, TET1, AKR7A3, GIPC2, IGFBP3, PCDH7, C1QB, HSD3B2, ALDH1L1, CDK1, CFHR2, EDN3, HILPDA, TNFRSF12A, CENPM, FAT1, RALYL, CALB1, UCP2, WDHD1, PLK4, MYLK, CDCA2, IRS1, SNTB1, DYRK2, FGFRL1, CCDC150, NXT2, SCN7A, SMC4, CENPA, SLC27A6, ADAM12, UBE2QL1, GPR34, KIT, P2RY12, VEPH1, BRI3BP, AJUBA, SLC19A2, MICA, FHL5, TYROBP, CAT, SLC25A28, FBLN5, DDIT4L, VGLL3, TFF3, ARHGEF3, PRELP, RBPMS, DUSP9, LOXL4, DNPH1, PMEPA1, IER2, G0S2, CEP72, SMTN, MS4A6A, MTA3, GINS2, CD33, HOXA13, GATA6, NFKBIA, SMCO4, BRCA1, HCN3, KCNG3, H2AZ1, HK3, AS3MT, MT1E, POLE2, PHF11, RASGEF1A, WEE1, SHC3, LURAP1L, GPR158, MC2R, POLE, CDC23, TMOD1, CX3CR1, SSPN, DBP, MICAL2, CHD1, SERPINF1, FOXP2, TPRN, TPM2, NANS, NEFL, PRLR, SLIT2, MFAP4, GLT8D2, AURKB, ADIRF, E2F2, CENPW, MAFF, PDE4D, DHRS1, PEX11G, SOX12, CCDC68, CD38, COL5A2, ERN1, NCF4, TEK, ARHGEF26, KCNE4, FANCA, C11orf86, LHFPL6, NAPRT, PBX3, ULK3, NAP1L5, TPX2, SLF1, INMT, CHTF18, LAPTM5, HJURP, CDH2, CFD, AP1S1, C12orf60, CELF2, BFAR, SAE1, CSF1, CIP2A, TBC1D8, KDM5D, CNNM1, THBS1, ZNF331, B3GNT7, TP53I3, AP3M2, PTGER4, PCED1B, PLIN1, MPEG1, SPEF2, EMILIN1, PLCXD3, C14orf132, HS3ST3A1, GSTP1, UBE2T, MYBL1, PGAP6, CRIM1, ADAMTSL2, KREMEN1, HMX2, EMP1, ENTPD7, RAB31, NANOS1, FCER1G, PLEKHA1, NR4A1, SPC24, MMP16, DDIT3, KCNN2, PFKFB4, EOLA2, EOLA1, CD53, MRPL33, KIF18A, ATP1B3, OGFRL1, ARSD, DONSON, LRRC8B, FOS, SCCPDH, PAWR, TOR2A, TM4SF1, STAT5A, CKAP4, SUGCT, SPRY1, TNFRSF14, SERPINB9, FANCI, SLC2A4RG, SGO2, ERMP1, VAT1L, ETNK2, DUSP26, MAMSTR, COL4A3, RARB, RILP, LOXL2, FNDC5, NR1H3, CD74, CISD3, NKAIN1, DHFR, SLC37A2, PHLPP1, GSTA4, CHEK1, FGF12, TCF21, TRIM59, MMP2, PPIL1, CEP55, AHNAK, CNTN6, SCN1B, FBXL16, DMD, ALDH1A3, RAD54B, TWIST1, FRMD6, APC, BRIP1, CHN1, PIMREG, FABP5, TRIM54, LPAR1, PNMT, SULF2, H2BC9, CENPH, UBE2C, ACADSB, BOC, CEBPD, C1GALT1, PLCXD1, RGS10, ALDH5A1, GRAMD4, DOCK10, EIF4A3, MRAS, RNF217, CRISPLD2, SFXN3, TMEM266, SRPX2, MKI67, PARM1, ZWINT, EIF4EBP1, DLGAP5, ZNF605, CHST15, CCDC159, GADD45A, WNT5A, FOXC2, RNASE1, THNSL2, PALMD, PHC2, DNALI1, PTH1R, ZFPM2, PLEK2, DPYS, PTPRC, CDCA4, DNA2, SIGLEC1, ATP10A, RANBP2, DNAI3, PLA2G4A, CSDC2, NCOA7, AXL, PLEKHA6, DIAPH3, ARL5B, ANGPTL1, GNG2, PGAP1, MRAP2, RABL3, C19orf33, PLPP3, KCNJ2, HOXA11, GADD45G, CMTM1, TCEAL2, GBP2, CFAP96, THBS4, SCN4B, AOAH, SPIDR, LACC1, AACS, CKAP2, BRCA2, DCN, DBH, SPRY2, SCUBE3, PCYOX1L, HSPB8, GGH, NEK6, FBXW8, REN, INTS7, GPM6A, RASSF2, KIF14, ABCB1, SLC37A1, CCNE1, CKB, ZSWIM7, NUP155, C1orf56, ASPN, CD55, LCP2, ECM1, ALDOC, PBX1, LCORL, RPH3AL, NETO2, RETSAT, CACHD1, ACADVL, FAM20C, IDO1, IGSF11, GPR65, TCF19, SOAT1, LGALS12, HOXC10, BUB1B, CDC7, ALOX5AP, CLGN, ANLN, TMEM231, C1QC, COX7A1, ASCC1, DTL, GPAM, CYB561, SPOCK2, LIMCH1, RNF19B, NAV3, ABHD14B, SCPEP1, PLIN3, CYP4X1, CAMK1, C3, SNPH, BGN, RAPH1, THRB, KISS1R, ATP8A1, PARVA, RRM2, ADAP2, KCTD12, HMGB2, GRK3, SLC16A9, SH3BGR, GREB1L, ANKRD29, ADGRG6, ZNF43, ARFGAP3, TRAF2, SELENBP1, RAB3C, KLHL4, TNFSF15, GTF2I, UTP11, LGR4, BDNF, PLN, C5orf34, KIF2C, EML6, LAYN, TIGD1, ECE1, DNMT1, CPE, TSHZ2, ACCS, ANO5, FSTL3, RBP4, LRRC32, HCRTR2, MT1G, CDC25B, ARHGAP10, FMOD, FGGY, MNDA, SMPDL3A, CYB561A3, THAP2, FAP, OIP5, AVPR1A, UBIAD1, RERG, RYBP, C9orf72, PGM5, FIBIN, PHTF2, TMEM106C, CENPI, SV2C, RALGAPA2, ETS2, EFNA3, TROAP, PARVB, MAPK13, CSGALNACT1, AK4, AOC3, PLD3, CYBA, CERK, KLHL29, SLC2A10, CD9, TLR2, RBMS3, HHLA1, SDC2, SPC25, SLC7A11, PSRC1, RABGEF1, FERMT1, FOSL1, LLGL1, MCM8, OMD, XPOT, HLA-DPB1, CFH, PVALB, ZDHHC3, DDAH1, MEIS2, MYO7A, SPP1, E2F8, SLC7A7, AURKA, ENOSF1, ARHGAP45, PAK3, APOC1, NECTIN3, FIGNL1, SRD5A1, KIF3A, RWDD4, NMB, ANO3, ARHGEF28, HOPX, RND2, CHST1, KLF4, MS4A7, GMFG, PLAT, TMEM102, S100A16, KCNIP3, BNIP3, CDC45, NRP2, IRF8, NALCN, PNMA8B, SESN2, FCN3, BARD1, IGF1, ZNF703, DOK2, PDE10A, SCNN1A, RBKS, POLQ, PCDH1, LRRC4, ADH1C, TH, SLCO2B1, LRRC58, LST1, RMI2, TLNRD1, FANCG, APOE, RNF43, SST, SLC16A4, KNTC1, OSBP2, CORO1A, CDCA7, TSTD1, TUB, PTGS2, SHPK, LPAR6, PODN, ORAI3, CASP9, MYO10, KIF20A, CALU, PHGDH, TUBA4A, MAP7, ZNF185, RGS1, NEB, RXRA, CSRNP1, PRR15, HK1, GOLM1, CLDN15, MECOM, LAIR1, JAKMIP2, PUDP, KIFC1, FBXL13, WDR18, SDS, HES6, IGSF21, HAVCR2, PPP1R1A, LRP5, ACOX1, NEK2, LONRF2, CTSF, TMPO, ORC5, TLE2, SEMA6A, C10orf143, NID1, TRIB3, FMNL2, HHIP, TST, RPRM, C12orf75, LILRA2, ARHGEF5, ARHGAP24, ZNF367, ALDH1A1, PTGIS, EDIL3, SLC9A9, LRP6, SLC51A, TMEM25, ZFP90, SLC30A10, KRT8, SAPCD2, HIBCH, RACGAP1, STAT5B, NRROS, KIAA1217, PTPRE, GTSE1, ZNF302, S100A4, PHYHD1, ZNF862, ADH1B, VPS37B, GRK5, UTS2, SERPING1, AOX1, ACO1, METRNL, ACOT7, FOSL2, CTHRC1, CORO2B, CCDC85B, PLOD3, MAN1A1, MICALL2, CASP2, PALLD, LTC4S, BTG2, PAFAH1B3, CCNF, SPINK13, IL32, DPYSL4, MCOLN2, FSD1L, STOX1, UCN, CPAP, NEDD9, CES1, LRRN4CL, TIPE2, ECT2, DLL4, SVEP1, CYBB, MYLIP, CPPED1, ZFY, STX11, CHMP1B, GRM3, ID1, BIRC5, ZNF57, SKA1, DDX25, FAM171A1, STAG3, RHPN2, ARMCX4, ERRFI1, DCLRE1C, ECHDC3, WNT11, PAMR1, HPSE, CDCA3, ELF4, FNDC4, AIF1, HLA-DMB, THEMIS2, TMEM204, FAM171B, PLA2G1B, LIFR, CAND2, STC1, NFKBIZ, GPR82, ADCY2, TNFSF10, LRFN5, FMO5, CDC6, STAB1, DLGAP1, FMO1, SELE, ZBTB7C, SLC44A5, FRRS1L, UNC5C, PLAC9, OLFML3, RMDN2, IFT81, FLVCR2, ACSF2, PLCG2, ABCG1, SYTL5, PRR7, PTPN3, SGMS1, CD14, GPRC5B, ERICH3, ITGA2, CH25H, CNTN1, DHRS2, C1S, ICAM1, TGFBI, SDC4, REG3G, GLRB, VCAN, PBK, ADAMTS3, ETHE1, EFEMP2, ZNF623, GIMAP6, TBXA2R, SPATA2L, IKBIP, ACSS1, TRIM62, HLA-DMA, EFNA2, HVCN1, TIMP4, ABI3BP, FRMD3, ZC2HC1A, MRAP, NAT14, CP, KMT2B, DNASE1L3, PRKAB2, RIMS2, CYP11B1, LDLRAD4, SPINT2, FLNB, GLG1, NUDT1, SELENOM, PLEKHM3, CSRP1, VSTM4, KCNJ5, TIMP2, RAD54L, NEFH, DDR2, MYC, CDK4, CCNE2, OTULIN, SIK2, NCAPG2, GALM, REEP4, TLCD2, PLCL1, PNLIPRP3, USP13, ABTB2, ADORA3, FAM161A, MARCO, C1orf21, ZNF300, IGFBP6, RORA, QSOX2, PON3, TBC1D8B, DNER, PYGL, RGS2, CD22, AVPI1, CNPPD1, IER3, AOPEP, OLFML1, TMEM108, SLC45A3, NAGPA, CXCL2, TTC7A, GKN1, LY86, FGFR1, IFITM10, ACSM3, SRRM3, HDHD3, PDLIM3, LHPP, CTH, MTF1, LRP1, ZFP36, ORC6, C18orf54, HIC1, LUM, LMOD1, FILIP1L, NNMT, ZNF785, C22orf39, SERPINH1, TIMP3, EPAS1, RNASE6, PBLD, ARMC9, CHML, SYBU, LRRC10B, RASGRP2, PCDHGA10, CSF1R, C1orf162, GXYLT2, NFIL3, NPY5R, CREB3L1, ITM2A, TRIM47, PTPN14, C1QTNF1, NDRG4, ZEB2, SLC33A1, FGR, PCCA, FCGR2B, ZDBF2, SLC25A25, NEMP1, RIPOR3, ROBO3, HMGA2, CENPK, SLC25A29, RPL39L, DMTN, GRAMD2B, CELA1, PDZRN3, HSPA6, TMEM98, CRYL1, SDF2, ATP8B3, DAAM2, GCLM, EBI3, KNL1, CLEC7A, JAML, ATP4A, GNA14, KNSTRN, PTTG1, PCLAF, HTR2B, NPY1R, SCD5, PDP2, GOLGA7B, SLC6A9, ACSBG1, PARVG, NICN1, COXFA4L2, LAMA2, SYT1, LYRM9, PPP1R1B, MGST1, SIGLEC7, PRTFDC1, CD24, MYH11, RARRES2, IL15RA, SEC14L1, TMEM80, THSD7B, NR2F6, NXPH1, TPD52L1, SPAG5, GIMAP8, RIMKLA, HOXA2, MYO1F, MCM6, TRIP6, TENM4, HEXIM1, CAPS2, VWF, KIAA1210, PENK, TMEM200A, PEAR1, PFKP, PWWP3B, HOXB13, BSN, CBFA2T2, PCDH9, TRABD2B, PLK1, CYP19A1, CTSV, CCL2, GAREM1, NDRG2, SPON1, SKAP1, CCN2, LIMS1, OGN, LAMP3, AHRR, KIAA0930, MAD2L1, CYP1B1, JAM2, SFRP4, STXBP6, MIS18BP1, CNKSR2, MLF1, NDEL1, NKAIN3, NR4A2, GJA4, FGL2, CDC20, PTMS, APOD, NDE1, SLC60A2, USP53, SLC2A1, RAB23, TACC3, TMEM88, MGP, SHE, SYTL4, APAF1, CILP2, TNNC1, CBLN4, CENPF, STARD10, TMEM132A, THTPA, CDC25C, RNF150, SORBS2, P2RY13, STING1, TRIM36, FRMD5, PPFIA4, FOXO6, RCSD1, CENPV, CMKLR1, AREG, CIMIP2B, MRC1, LAMA3, DEPTOR, HIP1R, ST8SIA1, TARBP2, FES, DYNC1I1, PLIN2, AAMDC, EIF1AY, VAMP5, UAP1, SIGLEC8, PTGER3, TCIRG1, CNN1, VGF, MANEAL, NPC1, MTFR2, VSNL1, AMIGO1, CLEC4E, USP48, SMYD2, PRPS2, RASSF4, ARHGDIB, DPYD, RGS7, PORCN, STMN1, COQ8A, PTPRG, SULT1E1, SGCE, CTSH, ORM1, ADIPOQ, CENPU, TCN2, DNAJC4, SULT1A1, CDKN3, TMEM61, RGMA, C5AR1, AEBP1, FZD5, PDGFRA, CXCL12, ESM1, CBX5, FCGR2A, STARD4, CDKN1C, PPP1R3B, PARD3B, GMPR, PTGDS, IL33R, PKMYT1, NCAPG, RND3, PRSS23, PON1, SELPLG, USP2, SLC1A2, ADGRF5, KCNK2, FUS, GRIN2C, MACO1, SETBP1, HOXA5, HACD1, PRIM1, ACKR3, PLSCR4, PPP1R35, MTMR6, GSTZ1, EPHB1, SLC12A5, TM7SF2, LMNB1, EGR3, BICC1, FZD4, MATN2, SLA, KLF9, KIF15, ADAMTS1, THY1, HOMER1, CKAP2L, GPC4, MT4, CDCA5, C12orf76, SLC46A1, TK1, F13A1, TYMS, DDIAS, NCAPH, TSPAN4, DACT1, WFDC1, CDH13, PAQR4, GGT5, C1R, FAM107B, SHMT2, ALAD, SHCBP1, ZRANB1, XKR4, SLC27A2, BAX, SUV39H1, RCBTB2, PCSK6, MELK, SLC25A34, IGSF10, ALOX5, KIF4A, HLA-DPA1, NRCAM, NHERF1, DLX6, PHF10, TESC, GLDN, DPT, ATAD2, SMYD4, PIK3CG, ZC3H8, KIF16B, PID1, SPIN4, ARRB2, FEZ1, RNFT2, EGFLAM, EPHX2, RAMP3, DKK3, DSC2, GZF1, CHKB, LINGO1, LHX6, USP9Y, TMEM63C, CLYBL, TMEM131L, PHLDB2, GMNN, XBP1, CFP, GINS1, GAS2L3, CLDN3, EMB, EGR1, CLMP, PCIF1, RPS4Y1, LYPD3, FRMD4B, RTL5, GALNT18, ULBP2, TRIM22, TAC1, AUTS2, MED10, SRGAP3, ACKR1, BIN1, ZBTB21, CENPE, CCDC14, HGF, ASF1B, LOC400499, HACD4, SLCO2A1, TRIB1, DSE, CLDN1, SOCS2, ALG14, ISLR, SCAND3, VIPR1, CCN4

Column: Table_3.xlsx-Sheet3-Supplementary_Table_S3_Pearson_s_Correlation_analysis_and_ANOVA_analysis_of_candidate_hub_genes
Caption: Supplementary Table **S3**  Click here for additional data file
Genes (60): DTL, ATAD2, EXO1, PRC1, KIF11, RAD54L, TRIP13, TYMS, UBE2C, DEPDC1, MCM3, RAD51AP1, RRM2, KIF2C, ANLN, NCAPG, DLGAP5, CDK1, SKA1, ECT2, CENPF, ZWINT, BUB1, KIF18A, POLQ, RACGAP1, HELLS, CDC20, KIF14, PLK4, HJURP, PBK, CCNB2, CCNA2, MELK, TPX2, NDC80, AURKB, CENPA, ERCC6L, CDCA5, NEK2, TOP2A, BIRC5, KIF15, ASPM, MCM5, PCLAF, FOXM1, CDCA2, UBE2T, SPAG5, NUF2, CDCA8, MKI67, NCAPH, CDC45, SPC25, CEP55, RAD51C
